Paper: PMC11496652
Gene lists read by software from the paper's tables and supplementary files (Rummagene). Names were converted to human gene symbols, whatever the organism studied; row order is not kept.

Column: 41598_2024_75650_MOESM2_ESM.xlsx-TABLE_S1-A_totla_of_52_pyroptosis-related_genes_were_identified_according_to_public_database; 41598_2024_75650_MOESM2_ESM.xlsx-TABLE_S2-Expression_levels_of_pyroptosis-related_genes_in_TCGA_database
Genes (52): AIM2, BAK1, BAX, CASP1, CASP3, CASP4, CASP5, CASP6, CASP8, CASP9, CHMP2A, CHMP2B, CHMP3, CHMP4A, CHMP4B, CHMP4C, CHMP6, CHMP7, CYCS, ELANE, GPX4, GSDMA, GSDMB, GSDMC, GSDMD, GSDME, GZMA, GZMB, HMGB1, IL18, IL1A, IL1B, IL6, IRF1, IRF2, NLRC4, NLRP1, NLRP2, NLRP3, NLRP6, NLRP7, NOD1, NOD2, PJVK, PLCG1, PRKACA, PYCARD, SCAF11, TIRAP, TNF, TP53, TP63

Column: 41598_2024_75650_MOESM2_ESM.xlsx-TABLE_S3-A_total_of_44_differentially_expressed_pyroptosis-related_genes_were_pooled_in_TCGA_database
Genes (44): AIM2, BAK1, BAX, CASP1, CASP3, CASP4, CASP5, CASP6, CASP8, CHMP2A, CHMP3, CHMP4A, CHMP4B, CHMP4C, CHMP7, CYCS, ELANE, GPX4, GSDMA, GSDMB, GSDMC, GSDMD, GSDME, GZMA, GZMB, HMGB1, IL18, IL1A, IL1B, IL6, IRF1, IRF2, NLRC4, NLRP1, NLRP3, NLRP7, NOD1, PJVK, PLCG1, PRKACA, PYCARD, TIRAP, TNF, TP53

Column: 41598_2024_75650_MOESM2_ESM.xlsx-TABLE_S6-A_total_of_79_differentially_expressed_genes_between_cluster_1_and_cluster_2
Genes (54): AADAC, ABCA13, ACER2, AGER, ALDOB, ANO1, ATP12A, CALML5, CHGA, CHRNA5, COLGALT2, CST5, EIF1AY, ERICH3, FAM3D, FCER2, GATA3, GPA33, HES2, HOXB2, HS3ST6, HSD17B2, KLRG2, MAGEA8, MSLN, MUCL3, NLRP2, PADI1, PADI2, PCP4, PIP, PLAAT2, PNMA5, PRR20G, PRSS21, RASGRF1, RBP2, RPS4Y1, SLC51B, SLC6A20, SLC7A4, SMIM24, SPIB, SPINK4, SPP2, SUN3, USP9Y, UTY, VEGFD, VGLL1, VTCN1, WNT7A, ZFP57, ZFY

Column: 41598_2024_75650_MOESM2_ESM.xlsx-TABLE_S7-Univariate_Cox_regression_of_differentially_expressed_pyroptosis-related_genes
Genes (30): AGER, ANO1, C6, CALB2, CAPN13, CLDN18, CNTNAP2, CST5, CYP3A5, F2, FCER2, GJB5, INHA, KLRG2, KRT6B, LGI3, MAGEA8, MAPK4, NLRP2, PADI1, PSCA, RASGRF1, SCGB1A1, SFRP5, SFTPC, SLCO1B3, SPIB, SPRR1B, TM4SF4, WNT7A

Column: 41598_2024_75650_MOESM2_ESM.xlsx-TABLE_S8-Multivariate_Cox_regression_of_differentially_expressed_pyroptosis-related_genes
Genes (12): ANO1, C6, CNTNAP2, INHA, KLRG2, MAGEA8, MAPK4, NLRP2, PSCA, SFRP5, SPRR1B, TM4SF4

Column: 41598_2024_75650_MOESM2_ESM.xlsx-TABLE_S9-23_optimal_pyroptosis_cluster-related_DEGs_were_found_using_the_LASSO_regression_analysis
Genes (21): ANO1, C6, CALB2, CAPN13, CLDN18, CNTNAP2, CYP3A5, FCER2, INHA, KLRG2, MAGEA8, MAPK4, NLRP2, PADI1, PSCA, SFRP5, SLCO1B3, SPIB, SPRR1B, TM4SF4, WNT7A
